Paper: PMC11229324
Gene lists read by software from the paper's tables and supplementary files (Rummagene). Names were converted to human gene symbols, whatever the organism studied; row order is not kept.

Column: gkae439_supplemental_file.pdf-3-Target
Genes (6): PARP1, POLE3, BRCA1, PARP2, CTRL, POLE4
